Source: Rummagene, which extracts columns of genes from supplementary tables. Genes are given as human symbols even where the study used another organism, and not in the table's order.

Genes (41): ANPEP BCL6 CCND1 CD19 CD200 CD22 CD24 CD27 CD28 CD33 CD34 CD38 CD4 CD44 CD5 CD58 CD7 CD81 CD8A CD9 CEACAM6 CR2 CSPG4 CXCR5 FCER2 FCRL5 ICAM1 IL3RA ITGAE KIT LAIR1 MME MPO NCAM1 NRP1 NT5E PAX5 PTPRC SDC1 SPN TNFRSF8
Column: ijms-25-04644.nxml-Table_1-Unnamed_0

Paper: PMC11083628
